Paper: PMC6437045 (part 3 of 4)
Source: Rummagene, which extracts columns of genes from supplementary tables. Genes are given as human symbols even where the study used another organism, and not in the table's order.

Column: Table_5.XLSX-Group_G_-_Promyelo-gene_short_name
Caption: and activated neutrophils clusters in Figure 3C, respectively (Supplementary Figure S4 and Supplementary Dataset **S5**)  Click here for additional data file
Genes (325): RPL7A IFITM3 RGS10 GSN RPL7 RPL41 CST3 RPS10 NAP1L1 LGALS2 CFD HMGN2 FKBP1A SYNGR1 P4HB NFKBIA RPL11 RB1 HMGB1 P2RY6 ACTG1 DNASE1L3 MAP1LC3B TYMP CLEC10A ZFP36L1 RPS13 BASP1 SNRPF GABARAPL2 HMGN1 TUBB6 FGL2 MYL12A DYNLL1 CTSS ARPC2 RPL18A RPS7 CARD19 MT-ND3 IER3 SLC16A3 MARCKSL1 CTSG RPS27 CDKN1A HLA-DRB5 CD83 PRSS57 VAMP8 HLA-DMB EEF1D LSP1 RILP LPAR6 PPP1R15A ARRB2 ATP6V0E1 MZT2B TAX1BP3 KLF6 CTSZ FCGRT MZT2A LGALS1 ATP5F1D RPS15A ABRACL SPINT2 C1QC MMP9 RPS8 NECTIN2 RPS23 RPL18 LACTB HLA-DQA1 TMEM258 DUT RPLP0 UQCRH PPP1R2 RPS27A PIM3 TIMP1 CAMK1 RPS2 RPL29 ELANE ITM2B RPL10 LSM5 SRGN SET CYTIP MT2A IFI30 PCNA TIFAB ARL6IP5 GLIPR2 CSTA NUCB2 RPS28 RPL3 ABHD12 RPS5 TYROBP PPP1R18 ACTB RPL10A EFHD2 MYL6 RPL24 RPL31 ICAM1 TFPT PHLDA2 PKIB EHD4 SNRPD2 TBCB NINJ1 HMGB2 TMSB10 DESI1 ANXA2 LDHB TXN RHOC RPL30 H4C3 CCL13 RPL27A RPLP2 RPS25 SAT1 UBE2F HLA-DPB1 BIRC3 RPL12 PCLAF ARPC5 ATP5MC2 RPL28 HLA-DMA RPS4X PTMA RPS26 GNB2 COXFA4L3 RAB7A RPS15 CALM2 SNX3 RPS24 SPPL2A ANXA5 LMNA SQSTM1 ALOX5AP RPL32 CFL1 IL1B H2AZ1 IGSF6 H2AZ2 GPR137B CSF2RA BRI3 RPL35 NKG7 PEA15 BID STMN1 HIGD1A NUB1 NACA RPL21 YPEL5 S100A10 LGALS3 CD63 RNASE2 SERPINB9 RHOG INSIG1 GPX4 RPS6 PKM PLAC8 GPR183 GRINA RPL34 ARF4 HNRNPA1 ERP29 NAA38 CD59 FTH1 RPLP1 YWHAH ATP5ME CAP1 LSM7 CLDND1 RPS3A LAPTM4A RANBP1 GPX1 CORO1B RPS3 CD86 HLA-DPA1 ATP6V1G1 RPL19 RPL13 ARHGDIB RPS9 ATP5MJ GRN EPSTI1 MGST1 ARPC1B UQCRQ PTMS TESC HLA-C RPL22 CALM1 ANXA11 MT-ATP6 TNIP1 SYNGR2 RPL13A RPL39 RPS18 RNASEH2C TPM4 RPS20 UBA52 RETN H2BC12 IL7R PLEKHO1 HLA-DRA PRDX1 MPO TMSB4X AZU1 PTPRE CCR7 CTSH CNIH4 AIF1 C1QA RSAD2 IFNGR2 ANP32B ADAM19 HLA-DQA2 PNRC1 S100A6 RPL14 DYNLT1 RPL38 RPL36 NDUFB1 ACP5 S100A11 RPL27 BCL2A1 TUBA1A SNRPD1 NAPA SPI1 SH3BGRL3 RPL26 RAB5C CSF2RB RPS29 CYSTM1 COL6A2 IFITM2 HSPB1 VIM LY96 RPS12 RPSA ARL4C RPL23A HLA-DRB1 CFP UBE2E2 UBC MIF FAU RPL37A CD74 COX7B RPL37 RPL35A RPS16 B2M MT-CO3 RPS19 RPS14 SNRPE IL4I1 ATF5 RAC1 ISG20 RPL9 RPS21 CSTB ATP6V1F LAMP3 RPS11 NPW SELENOW NQO1 PRTN3 RPA3 HLA-DQB1

Column: Table_5.XLSX-Group_H_-_Act_Neut-id
Caption: and activated neutrophils clusters in Figure 3C, respectively (Supplementary Figure S4 and Supplementary Dataset **S5**)  Click here for additional data file
Genes (35): HLA-DRB5 HLA-DQB1 BTG1 HLA-DRA AIF1 UQCR10 RHOC CKLF S100A12 ID2 RPLP2 HSPB1 HLA-DPA1 FCER1G IL1RN SUB1 HLA-DPB1 CD74 MS4A6A LST1 S100A8 PFDN5 S100A9 S100B ARHGDIB RPS19 S100A4 OAZ1 HLA-DRB1 HLA-DQA1 CORO1A CYBA RPL28 PRELID1 LTB

Column: Table_5.XLSX-Group_H_-_Act_Neut-gene_short_name
Caption: and activated neutrophils clusters in Figure 3C, respectively (Supplementary Figure S4 and Supplementary Dataset **S5**)  Click here for additional data file
Genes (36): MS4A6A HLA-DPA1 CKLF FCER1G IL1RN S100B PFDN5 HSPB1 S100A9 ARHGDIB CD74 HLA-DQA1 HLA-DRA HLA-DRB5 S100A12 HLA-DRB1 CYBA HLA-DQB1 OAZ1 MT-ND3 RPS19 SUB1 RPL28 BTG1 RPLP2 AIF1 HLA-DPB1 UQCR10 PRELID1 LST1 S100A4 ID2 CORO1A RHOC S100A8 LTB

Column: Table_4.XLSX-Subcluster_3_top_115_vs_Velten-Unnamed_1; Table_4.XLSX-Subcluster_3_top_115_vs_Karamit-Unnamed_1; Table_4.XLSX-Subcluster_3_top_115_expression-Unnamed_1
Caption: analyses of human hematopoiesis (Velten et al., 2017; Karamitros et al., 2018) (Supplementary Dataset **S4**)  Click here for additional data file
Genes (115): KIF23 UBE2T KIF2C NDC80 CCNA2 CENPA CDCA7 HRH2 TACC3 PKMYT1 DUT SGO2 CCDC86 CDC20 ATAD5 KNSTRN CCNB2 DYNC2I2 FEN1 CENPN IMPA2 MCM6 CEP55 CCNB1 NCAPG TPX2 JAML CDC6 ATAD2 PRR11 PHF19 DLGAP5 NPW NKG7 PRC1 SGO1 MCM4 GINS2 CDC45 MS4A6A OIP5 ZWINT CDKN3 RBBP8 RRM2 FBXO5 PTPRCAP PLAC8 MTFR2 MND1 NME1 SIGLEC10 CKS1B BIRC5 ASPM SYNGR1 KIFC1 MYBL2 MKI67 RRM1 CCNE1 NUSAP1 SHCBP1 H1-3 HMMR HMGB2 CDCA3 LTB CENPH PHACTR1 H4C3 MCM10 ORC6 POC1A CENPF CDK1 SMC2 CENPK CDT1 CDC25B CDCA4 BLM PLK1 CDCA8 ASF1B TCF19 GAPT FOXM1 CENPM LAT2 S100A8 S100A9 TOP2A NUF2 PHGDH ARHGAP11A MAD2L1 PCLAF NT5DC2 UBE2C RAD51AP1 PLD4 TYMS AURKB DHFR SPC25 TK1 GTSE1 ESCO2 POLA2 CHEK1 CENPW MCM7 NCAPH PRIM1

Column: Table_3.XLSX-Differentially_expressed_in_CL6-Unnamed_1
Caption: cluster 6/rest of the cells fold change > 4, P-values < 10-15, Supplementary Dataset **S3**  Click here for additional data file
Genes (69): PHF19 PLD4 BIRC5 GINS2 DTL TK1 GTSE1 CTSG RETN PCLAF CDK1 CKAP2L PHGDH NCAPH TOP2A H1-3 S100A8 KIF14 RNASE2 SHCBP1 MYBL2 TLR10 GAPT PKMYT1 MKI67 NUF2 SPC25 AURKB ESCO2 MCM10 PLAC8 NKG7 CENPA TYMS NCAPG SKA3 CDCA7 DLGAP5 NPW CENPM CDCA3 PRTN3 CDC20 CDC45 MCM7 CDKN3 NEK2 PLK1 CNR2 RRM2 KIF4A S100A9 UBE2C SKA1 CDC6 TROAP MPO KIF11 ASPM CTSW PTPRCAP SPNS3 ELANE AZU1 CCNA2 ZWINT PRSS57 ASF1B MND1

Column: Table_2.XLSX-CMV_vs_CMV--Unnamed_1
Caption: than 50% of CMV- cells but less than 50% of CMV+ cells (Supplementary Dataset **S2**)  Click here for additional data file
Genes (9): DUSP4 IFIT3 USP18 OAS2 MX1 GPR157 OAS1 CD80 CYTIP

Column: Table_1.XLSX-Transcript_vs_Transcript--Supplementary_Dataset_1_Cellular_genes_differentially_expressed_in_CMV-transcript_versus_CMV-transcript-_cells_at_P_0_05; Table_1.XLSX-Transcript_vs_Transcript--Unnamed_1
Caption: in the totality, nor in the majority, of CMV-transcript- or CMV-transcript+ cells (Supplementary Dataset **S1**)  Click here for additional data file
Genes (5): CCL7 TCHH RETN TJP1 BEX2

Column: Table_6.XLSX-Genes_selective_to_GEMM_and_CMV-Unnamed_1
Caption: that infection was accompanied by a strong transcriptional up-regulation of cellular genes (Supplementary Dataset **S6**)  Click here for additional data file
Genes (1963): NRP2 EIF4H BCL2L12 MALT1 AP1S1 HNRNPH1 PDCD5 SPI1 PPIH SERP1 XRN2 ARHGAP22 RILPL2 IL1B NENF LLPH CHD9 NDUFA11 FKBP1A SSR4 ARAP2 WAS DDOST IL4I1 ID3 RNASEH2B COMMD2 NCOR1 PARK7 CIAO2A SLC25A39 SSRP1 STAT1 MDH1 RTF1 OPTN CCT8 SUMO2 SSNA1 HERC5 CCL1 RECQL HLX NDUFA12 MTDH EEF1D HMGA1 C1QA REEP5 SSBP1 C1orf162 DHRS7 TCHH MATR3 MRPL43 RAB32 SAMSN1 NDUFS3 EREG OSBPL8 RNASEH2C COX7B SYNGR2 CCZ1 SQSTM1 SMIM29 MRPL23 MRPS33 CYB561A3 UBXN1 IFIT3 TSLIG1 RPS26 SLCO5A1 CD59 MRPL11 H2AJ TSG101 EIF2S2 IFT25 PSMB5 EAPP TPGS2 GNL3 DBI SF1 FAAP20 RPL19 STING1 CCR7 CYBC1 IFIT1 ENO1 YY1 HPRT1 NAA38 ATP5ME VOPP1 PHB1 TNFRSF1A ZNHIT3 MPST OAS3 DNAJC8 GZMB MRPL12 KHDRBS1 PTGES3 DEK CCT4 CD44 STX4 TMEM147 AHSA1 PQBP1 TUBB4B APP PDLIM4 RPS11 MPLKIP KDELR2 PRMT2 DUSP6 SMIM12 RAD23A SMCO4 PDLIM7 TPI1 ATF5 RB1 DNAJC15 PRDX3 CNN2 PAK2 RNASET2 S100A8 SYPL1 TMEM256 EIF2S1 PTMS LY75 AGPAT2 CLIC2 MT-CO3 ACTG1 SELENOF SLC25A6 RGS1 PPP4C BCL2L1 DCUN1D5 SAT2 ERGIC3 SERBP1 NDUFS4 ERP29 SEC61B TXNL4A HNRNPH3 ABRACL S100B RAD21 ATP5IF1 SH3PXD2A SPP1 CYB5A SNX10 DNAJB6 GBP1 RAB1A SEC62 LAT CWC15 STMP1 XAF1 TMEM176A CMAS TVP23A UBE2S HOPX CAST TIMM17B NDUFB4 RALBP1 ADK VAPA SLC25A4 PSMA1 RO60 CYBA CNOT7 ARHGAP10 PPP1CB TRIR NAGK CAMLG PCNA SNRPA1 NDUFB10 TOMM22 COX7C EIF3I ESD CRIP1 PTTG1 CRELD2 FPR3 NDUFA1 RPS3A NDUFA10 PHF11 BIRC2 ALDH2 RPS18 POLD2 ARPC1A TANK PSMB1 NIT2 N4BP2L1 ISG20 IER3 SMIM30 ATP5PD CYRIB PYURF AIF1 TUFM CCL20 HSP90B1 TXN MPO NFKBIA RPL7A NICOL1 HNRNPK SSR1 SMIM26 CCNA2 BTG1 KYNU GADD45GIP1 TOP2A NDUFS5 ISOC2 TNFSF13B SLC25A11 EIF2AK2 BEX3 PPP1R11 NSD3 RPL5 HNRNPR CORO1A TRAPPC3 PSMD2 ASH1L POLD4 POLR2E ANXA1 TYROBP VTI1B SLC27A3 SRSF10 NUCB2 SRSF4 ATP5MJ GYPC TMEM208 STK4 ATP5MG RPA2 MED4 TRA2A RETN FMNL1 HPGD ATRAID DAZAP2 PSMB2 JAML XRCC5 AAMDC BANF1 USP1 JTB NDUFC1 SPAG7 MS4A6A MSC APEX1 BATF3 ZBTB38 ECHS1 SRSF9 YWHAE WDR83OS CHLSN TM2D3 COL6A1 MRPL57 C5orf15 SMAP2 TCEAL8 VMA21 REL LSM1 LAP3 CLEC7A PDLIM1 TALDO1 SNW1 SAP30BP SUPT16H CD70 MRPL14 RPS12 RABL6 RPS20 MGST1 U2SURP HSPA9 CTSD ILF3 BRMS1 TMEM176B MRPS18B IL15 OLA1 TPT1 MOB1A CD151 BOLA3 SNRPC CAPNS1 THOC7 COMT VPS29 ARLN TRAF1 GPAA1 CTSC IGSF6 UBE2L6 TXNDC12 RABAC1 PCBP2 MRPL13 SMDT1 ID2 SAT1 GLUL RAB13 CSF2RA HCLS1 MRPL28 MIF CFDP1 GM2A SDHB RPS19BP1 NASP HMGN2 EIF3K ANKRD28 FBXW5 YTHDF2 YIPF3 VDAC2 SERF2 NKTR EWSR1 PLAC8 RPA3 TACC1 S100A4 VPS28 RBBP4 ATF3 PAIP2 IRF7 RNF7 DDX1 NSFL1C TMCO1 LPXN UBA1 COPS3 GMNN EHD4 SRI PAFAH1B1 TXNDC9 CCDC167 NET1 BCLAF1 ANP32E ISG15 CLNS1A ATP5PB WBP4 MKI67 NUB1 RPL36A GET3 PPP1CC APOC1 SOX4 RELB SHKBP1 IAH1 TSPAN33 PIH1D1 APH1A RUFY3 MESD AURKB RER1 SF3B1 RPL37A FKBP4 RTN3 SEPTIN11 PPM1G SS18L2 FBXL15 SERPINB1 ANAPC11 RASSF2 U2AF1 POP5 RPS15A ATRX NAA25 MLF2 RSF1 NRBP1 FAM162A PSMD11 DECR1 CNBP ATP5PO MIEN1 IFITM1 RPS27L MKKS BCL7C MAT2A RPL7 MRPS12 TMPO ERG28 NUDT14 ORMDL2 AURKAIP1 ACTN4 MRPS16 HNRNPF CELF2 XPO1 PRELID1 CCL4 MRPS15 IFI27L2 RPL30 RBM42 SYNCRIP PPP6C NDUFB9 GPR160 FDFT1 AUP1 ZMAT3 CD9 SLC15A4 CKLF FCGRT RPL35 LGALS3 COX6A1 GLRX PRRC2C HMGB1 BLOC1S1 POLR2C RPS13 NDUFB5 PIN1 FEN1 GLS RBM3 NAIP MX1 PECR NDUFS8 MPC1 DRC9 JUNB UQCR11 CLTA CIRBP HMGN1 HSPA1B PHACTR2 MED28 IFIT2 DHX36 PSME3IP1 RPL23A ETFA CSNK1A1 CD14 TLN1 NABP1 COX7A2 TSPAN13 PPP1CA SMAP1 PPP2CA CSF2RB POLR2G SRSF2 PRMT1 ELOF1 BIRC3 CCL2 LRPAP1 PSMC2 EI24 MRPL20 LDHA SLBP CLSPN SMS BSG TXNIP TRAPPC2L PKIB ATP5MC3 HNRNPD CYTH1 FBL CENPF AP2S1 EIF3L UBE2D2 RAMP1 IK ISCA1 DENR DCTN2 PSMA4 TMED10 EXOSC1 UROS HADHA TNFRSF11A RNPS1 MRPS23 BUB3 CHTOP CFLAR FIBP TPSAB1 DENND10 AKIRIN1 PYCARD RPS21 NUTF2 CYTIP COMMD7 IDI1 ST3GAL5 RBM8A POLR2J STXBP2 IER3IP1 TRMT112 PGAM1 C12orf57 CLEC2B SRP54 ADPRS LTAP1 ERICH1 POLR2J3 MTHFS CENPM TIMM10 PFDN4 ROMO1 CCNC VIM SELENOW SPCS2 EMC6 CALHM6 RACK1 NDUFB2 GADD45A ACTR2 PTMA CNRIP1 GSPT1 LSM3 SCAMP2 ACTR10 RBMX GNG5 RPL27 BABAM1 LEPROTL1 CALR DNAJC19 REX1BD CCT6A COA3 COPS9 AZU1 PRDX1 COPS6 UROD HSPB1 NDUFB6 NDUFV2 H2AC6 HMSD CLEC5A CXCL8 SPCS1 MRPS25 SMC1A ST13 CKS2 CCND3 TRAM1 RUNX3 IMPDH2 EIF4EBP1 PPCS RAB18 YIF1A C1QB NCCRP1 AMD1 MACROH2A1 VASP NKG7 DYNC1I2 TPM1 RPS6KB2 RAMAC RPS10 HSD17B11 PTP4A1 DDT CD82 CTSA INSIG1 PUF60 POP7 PLEKHO1 CDK2AP2 UBXN4 CIRSR TMEM14C LSM10 SRSF11 CAPZB EIF2S3 TTC19 CYCS SAMD9 CCL13 ZCRB1 PSMC4 CD83 YPEL5 FDPS ZNF428 ARGLU1 CHCHD5 VAMP8 CHMP4A LIMD2 LAPTM4A SIVA1 NDUFB11 IL7R PRPF31 IDH3B EEF2 SPCS3 COMMD3 NDN G3BP1 SDHA UBE2I CHCHD10 SEPTIN7 SERPINB6 TAF7 CD80 CD84 CRYAB HNRNPA0 NDUFAF8 SMC4 MVD TUBA1C FXYD5 LRRC59 LAMP1 NDUFB1 ARF3 FAU TOX4 HNRNPAB SNRPD1 RSU1 SUCLG1 BEX4 GRSF1 NONO MRPS10 PHB2 RPSA PSMD7 SEC11A PLP2 LGALS1 PCLAF MDH2 GNAI3 NDUFA5 PCBD1 MRPL27 MORF4L1 EPSTI1 PRDX6 HSD17B10 MOB4 AK2 IRF3 POLR2B FAM133B SIAH2 PARP9 MZT2A VBP1 MGLL MRPL37 SRRM2 SRA1 SF3B5 CKB POLR2K RPL26L1 NMRK1 MRPL3 RNF13 KIF22 LYPLA1 GNB2 CALM1 CAPZA2 MANF TUBB6 TOMM40 LSM5 GTPBP1 ALDOA COX14 KTN1 RARRES2 RTF2 DCTN3 PEBP1 TMEM167A APRT LUC7L3 PPP2R1A CTSH NDFIP1 STK17A RNF24 MBNL1 EML4 UBE2C MAP1LC3B NDUFS6 RAB8A DAD1 BRD2 IDO1 NCF4 LYAR KIF5B COXFA4 RHOA MMD LIMCH1 MT-ATP6 CUTA KRT10 DGUOK THOC2 ERP44 GTF3A CXCL1 ATP6V1E1 PAPOLA POLR3K PNRC1 NDUFV3 C1QBP MED10 ADA SOD1 ARHGDIB CANX BNIP3L CIAO2B HCK EMC10 DGCR6L IRF8 SNRPB2 PDCD2 CCL17 ACP1 GPR183 NSA2 TOMM20 ORAI1 SLC25A3 HDLBP SNRPB MPP1 MRPL4 COMMD4 TMEM258 CD99 SOCS1 SPINT2 MRPL42 MLEC CFD UQCR10 SUGT1 PHLDA2 HINT2 EID1 RAB11B MPEG1 RAB5IF PDCD10 KIF2A BID ARL4C GSN LYST PNN NFKBID COX8A NOP56 RGS19 DUSP23 CCDC85B LXN EXOSC9 UFD1 FLOT1 GTF2H5 CCNDBP1 MRPL36 SYNGR1 ARPC3 LMO4 SHISA5 IDH3G RSL1D1 TGFBI CENPW APLP2 EIF5A NOPCHAP1 EIF1B IFIH1 C19orf53 MEA1 MAP3K13 PRXL2A TGIF1 TCP1 TBC1D4 PSMD13 CISD3 TIMCC MAGOH PSMC5 SEC61G SEPHS2 BUD31 PSMB9 AP3S1 SET UBE2E3 ANAPC13 MFSD1 CAVIN3 YTHDC1 LSM7 TAF11 DNPH1 RAB5C RRM2 BAZ1B TNFAIP3 HMGCS1 BTG3 HNRNPC GTF3C6 CXCL10 RBBP7 USP18 MRPL34 ITGB1BP1 CD63 DMAC1 IL13RA1 MTHFD2 ABCA5 ANP32B RGS2 COX7A2L CD207 SNRPD3 DLD OTUB1 SMARCB1 CBX1 BAG1 LAMTOR4 IL2RA MRPS14 FAM177A1 NAA20 PAK1 ACO2 EIF6 BRK1 LAMTOR5 EAF2 DNAJC7 FBXO7 TNFSF10 TRIM44 LIMS1 ATP5MC1 MAF1 TSPO CD1A EMC3 PPIA LTB ARID5A COMMD1 TNIP2 EIF4B RPS7 POGLUT1 EDF1 RPLP1 M6PR SH3KBP1 COX5A RRP7A BAX NAA50 CIB1 C11orf58 PPIF PSAP TRAPPC6A EIF4G1 MT-ND1 SSR2 PIM1 UBE2K MRPL52 TNFRSF9 NOL7 TMEM126A CD53 ATP5MC2 RALA ACP5 IFI27 CCDC124 NT5C3A CITED2 HIGD1A BBLN NDUFA13 SNRPE SNRPG ATP6V0D1 RPL22 SNRPD2 IFI6 EBI3 TPR GUK1 C19orf25 ARF4 VDAC1 NAV1 RPL22L1 TMED3 RPN2 HBA1 RAB2A EXOSC8 POLR2F ELOB LMNB1 ATP6V1B2 IL1RN SAR1A PHF5A RFTN1 TPRA1 ORAI2 AKR7A2 COPE MRPS18C ANXA6 CAMTA1 LAD1 NDUFV1 TMEM14A CKS1B C1D ATP6AP2 OAZ1 BLOC1S2 H4C3 MCM7 PDRG1 NAXE EVI2B NR3C1 COL6A2 CHCHD1 GLIPR1 RPL8 SULF2 ACAA1 GRHPR LST1 WDR33 KPNB1 PFDN2 ASGR2 UBE2V2 SF3A3 NDUFAB1 HM13 CCT7 PHPT1 WIPF1 TYMS DDX21 BST2 ARL6IP4 ARPC1B MORF4L2 MRPL54 RAP1A EMP3 PNISR PFDN6 CBR1 PLK1 PDAP1 MPG LAMTOR1 CSTA GTPBP4 PTPRC SLC25A5 SMC2 SSU72 BUD23 SLC15A3 TMA7 SOCS2 STRAP CDK1 UFM1 CHMP5 AKR1A1 KRTCAP2 OAS2 PSMB7 TFDP1 RSBN1L AP3D1 CSNK2B NDUFB8 ITM2C DUT SCOC AKIP1 CD40 HNRNPA2B1 SRP72 METTL26 PSMD8 CCT5 LSM4 SSB PFDN1 TUBB2A ATP6V1A RPS9 NAA10 HNRNPM TFRC CACYBP PEPD NDUFS2 ELAVL1 APOE VSIR SLC25A19 HSPE1 P4HB PTPN6 IRF2 RAB29 SUMO3 SAMHD1 SLC3A2 NME4 GLO1 PCNP QSOX1 H2AZ1 NFKB2 PTRHD1 EIF3G SPN EIF5B LILRB4 HEXB MCL1 USP14 TUBB2B SLC38A1 ERH HNRNPU HERPUD1 RPS5 DPY30 PSMD1 EEF1B2 TPM4 ARHGDIA PSMD4 COPS8 RANBP1 RBIS CNOT4 SRM ATG101 MRPL51 TBCA ADIPOR1 ANTXR2 NQO1 RNF213 H3-3B COX6C POP4 CISD2 SNU13 CASP4 SLAMF7 WIPI2 TRA2B ANTKMT DERL2 HLA-DRB1 HSPA5 RPL38 HSP90AB1 RRBP1 DDX18 PPP1R14B CD37 ANXA2R SELENOK IFITM2 PNKD SON SLX9 DNTTIP1 PET100 H2AZ2 POLR2A H1-2 DNAJB11 NOSIP LSM2 CD1E RSAD2 LGALS3BP QPCT ANKRD54 SEMA7A RPS3 CNPY2 BRIX1 DCTPP1 CEP15 ARF5 HDAC2 ATP5F1E UFC1 ADRM1 WBP2 RAB7A TCIRG1 NANS COMMD9 MGAT1 PHLDA1 APMAP RPS28 TRABD POLR2I MRPS7 MAPRE1 TUBA1B PSMC3 MRPS34 TIMM8B GOLGA7 IFRD1 EZR MRPL18 GNB1 EIF3M NOP10 IGFBP7 IFI35 SMARCA5 MAPK1IP1L PFDN5 TMBIM6 ANAPC16 NDUFS7 PSMD3 TXNDC17 TMC6 HAX1 HLA-DOB ZDHHC12 ASAH1 JUN PARL APOBEC3G FGL2 CYTL1 DESI1 SDF2L1 SRP19 NACA EMC7 SEC11C BLVRB EMG1 G3BP2 CLEC10A RPS19 ZFP36L1 SRRM1 GAPDH TRAPPC1 CMPK2 DKC1 RPL13 MRPL41 DDA1 RBPJ CBR3 RPL3 CSTB PSMC6 MRPL15 TMEM183A SNRNP70 RDX DPYSL2 TOMM7 DNAJB1 COPRS KXD1 SCP2 EEF1E1 TREML1 CCR1 KLF6 H3-3A PABPC1 RPLP0 HIKESHI HLA-DMB PSIP1 LPAR6 UBE2A SF3B2 TCEAL9 CDK4 RNF181 RBM25 ATP5MK UBL5 ATP5PF COX4I1 NUCLEOLIN MAP3K8 GPR137B ATG3 PAFAH1B3 HSP90AA1 RASGRP2 MSRB1 DPP7 PGLS RPS16 PVR SLC39A3 TECR CLEC4A PPIB SFPQ PRPF38B ATF7IP2 CAND1 YWHAB ILF2 CHPT1 COA4 DDRGK1 FSCN1 FIS1 CCNI DNAJB9 COX16 TXNRD1 SLC75A1 TMEM160 PPA1 TESC LRRFIP2 LAPTM5 PSMB4 FKBP2 TMEM179B IGSF8 GMFG NR4A3 SNRNP27 UQCRQ TERF2IP ANXA3 ATP6V1D ATP6AP1 PDXK MVP IFI44L SELENOH TAF9 USP16 OASL CCNL1 TUBB HLA-DMA GADD45G GPR157 ARL5A RAB11FIP1 RPL27A RRAD NME3 PLEKHB2 EIF4G2 HAGH UQCRC1 ATP2B1 G0S2 AK8 ILK SRSF7 HEBP2 UBE2B SNRPA MPHOSPH8 ADAM19 RAC2 HLA-DQB1 DERL1 NCF2 ARF6 HMGB2 FKBP3 HSBP1 SMIM14 PA2G4 TSTD1 CCL22 MTIF3 ADI1 MZT2B NEDD8 CD58 SF3B6 PSMB8 SEPTIN9 FADS1 SVIP LGALS2 RPS15 RPL18A S100A9 TOP1 MTPN IDH2 RHOG RAB9A SUMO1 TCEAL4 SLC7A11 HSPA8 SCAF11 COPZ1 CLEC11A CARD16 ZNF593 MAD2L1 YWHAG EVL ADIRF CSDE1 TIMM13 HDGF PLIN2 CXCL11 PSMD6 EIF3J DDX24 PSMB3 CISD1 SELENOS NDUFAF3 NDUFA3 NDUFC2 TSR3 TYMP SRP9 RWDD4 ANKRD11 RPS6 PHF19 ATP6V1F STK17B CCL8 TAX1BP1 CXCL3 ATP5F1C TRAPPC4 GLTP HSPA1A CCT2 TMEM9B CARD19 UBE2T SPTSSA AHCY COX5B IFI16 PITHD1 NDUFB3 RNF130 EBP CHURC1 C9orf78 RAN FBXO2 RPS24 STUB1 PSMG1 TMEM14B PPA2 PRPF6 NUDC TNFAIP6 PLSCR1 RBX1 IRF2BP2 CLTB PRDX2 PLEK GFUS TRADD RTRAF NDUFA6 TMEM230 DSTN NHP2 SLTM HMOX1 GPATCH4 SERPINF1 PDE4B PLAAT3 TMED2 AP2M1 NAAA NPW CXCL2 ENSA VKORC1 ANP32A UQCRC2 VPS35 MNDA ETV3 ZNHIT1 SNX3 XRCC6 EIF4A3 OTULINL MX2 PSMC1 SARAF MRPL1 PPP1R12A ENY2 CD1B RPL10A ATP5F1B RAB8B TSC22D1 RPS4X STIP1 TNFAIP2 RPL4 ACOT13 SPATS2L RWDD1 OSTC HMGB3 EPC1 ABI3 MEAF6 RPS2 GIPC1 COX19 WDR18 ARPC5L BTF3 POLR3GL COMMD6 CD48 TRAFD1 EIF4E CST7 DNMT1 RPL24 ZBTB10 MRPL47 AIMP1 ELOC CXCL16 LDHB SLC35B1 CTSL COA1 SNX5 VAMP2 ATP6V0B HTATIP2 TFG TMEM205 RBM4 PDE4DIP ATP5MF GNA15 GGNBP2 ECH1 UQCRH RBM39 STMN1 PAICS BET1 IFI44 CD1C CLDND1 GABARAPL2 DAB2 NUDT1 TCF25 ACAT2 COX17 CARHSP1 MARCKSL1 POLR2H OAZ2 ADTRP CD86 ALOX5AP PTP4A3 MRFAP1 TKT CASP3 ADH5 AKR1B1 ALKBH7 MICOS10 PERP GHITM FUCA1 PRP4K SESN3 CCDC59 PSMG2 PPP1R7 MGST2 HSPH1 RAB11A P2RY6 POLR1D CHD4 POLR2L SNRNP25 NEK6 GINS2 SYF2 MTCH1 MLX CHMP2A SRGN BAD FAM174C ERLEC1 RSRC2 OCIAD2 TRIAP1 RPL18 EIF1AX EIF4A2 EIF5 NQO2 LEPROT BCAP31 RNF126 PARP1 CYB5R3 DDX46 SNRPF TXNL1 RASSF4 ERGIC1 MMADHC RPL14 OAS1 HPGDS DDX39A DPH3 PSMA7 GCSAML MYO1G PPIG ARF1 EMC4 AOC1 TFEC HMOX2 RPL32 VDAC3 IL32 SHARPIN PSMB6 SKP1 C1QC SCNM1 RBM17 TMED9 UBE2N CASP1 METTL9 TCEAL3 DDX3X ZC3H15 RGS10 SNF8 SCARB2 IMP4 MRPL32 IL22RA2 PSMD14 MRPL21 VAMP5 EIF4A1 NUSAP1 OS9 FRG1 LYZ CD274 MTX1 TPRKB CCT3 TXN2 DYNLRB1 GDI2 CCL5 TBCB TAF12 DDX17 ARL2BP DYNLL1 FLNA TEX30 CCL7 DHX58 DUSP4 NUDT5 RPAIN REXO2 SUPT4H1 GRB2 METAP2 CHAF1A CUEDC2 GCA FAM32A TMEM165 EIF3A PSMA3 RHEB SP110 ITGB7 PRPF40A RANBP2 HNRNPA1 MCTS1 TIMM17A KGD4 CHCHD2 ZFAND2A ZFAND6 NPM3 GGCT HES4 POLDIP2 PSTPIP2 PPHLN1 CD47 IMP3 SERPING1 IKZF1 KDELR1 VCP LY6E UQCC2 CYSTM1 RFXANK TDG FAM110A RTCB PGK1 NDUFA2 GTF2A2 NEMF SRSF3 PLD3 LSM6 GMPR SLC25A37 ITGB2 LMAN2 GLRX5 TIFAB NPM1 C12orf75 GADD45B EBNA1BP2 TMEM59 CBX3 DNAJC9 NDUFA9 TRIP10 SMC3 TENT5A LYL1 DTYMK PABPN1 FKBP8 DCXR ADISSP TTC1 RPLP2 NIBAN1 TFPT RALY ADSL MRPS21 DDIT4 TK1 PPT1 CCDC25 ZFP36L2 PPM1K CCNB1 UBE2J2 YBX1 UBE2L3 ETFB CDKN1A PARP14 OCIAD1 SAMD9L STOML2 BIRC5 CDC123 PSMA5 HSPD1 ABCF1 DYNC1LI1 PDCD6 ANXA5 PDIA6 IRF4 SERPINB9 SNRNP40 UBB POLR1F CNIH4 UQCRFS1 JPT1 PBDC1 POLE4 PTBP1 POMP MAFF ZC3H13 MRPL16 BRI3 SPG21 PCMT1 C1orf122 FDX1 NUCKS1 SLIRP LAMP3 MRPL33 HNRNPA3 SDCBP ATP5F1D IFITM3 CLPP HNRNPDL RPL29 CYC1 HARS1 MARCKS MAPKAPK3 MGST3 GLRX3 RNF5 KPNA2 RPL23 JOSD2 BCKDK NDUFA8 FUS PRDX5 UXT HP1BP3 PTGIR CCNG2 CEBPB TTC3 H2BC12 QDPR S100A12 MYL6B NME1 H1-10 HLA-DQA1 ITPA WNK1 BCL2A1 OST4 BBC3 PGP COX6B1 MTCH2 PRSS57 SQLE CCDC28B RPS23 CMPK1 USP12 FABP5 CDC20 RSL24D1 FAM50A ATP5F1A NDUFB7 XBP1 KARS1 LAGE3 LGALS9 CYP1B1 SNN SCAND1 CHCHD7 TUBA1A CYB5B TMEM248 ATAD2 LCP1 UQCRB PDIA3 DOK2 MCM3 TCEA1 ZWINT LMNA ANAPC5 MRPL55 MAGOHB SELPLG EIF1 ZMAT2 MRPL22 NAP1L1 CDC37 COMMD8 CTDNEP1 EIF3F MRPS11 MYDGF MAD2L2 CCL19 DUSP1 GSDMD SDHC

Column: Table_6.XLSX-Functional_categories-EnsemblID
Caption: that infection was accompanied by a strong transcriptional up-regulation of cellular genes (Supplementary Dataset **S6**)  Click here for additional data file
Genes (1282): CARD16 SNRPB MGST2 TCEAL8 ARL2BP NAA25 TRAPPC2L PPP1CB PSMC3 POLR2C TRA2A ADA PARP9 ACP1 FCGRT TYMP CD48 CKB ISCA1 PARP14 C12orf75 CYP1B1 MRPS23 LAMP3 VTI1B FUS BST2 TMC6 EIF5A MACROH2A1 TK1 NDUFAF8 PYCARD TIMM10 PRELID1 TFPT TAF7 LGALS2 CD70 MTCH1 LPAR6 PPIB EMP3 PSMB7 ADAM19 ANP32E PPP1R14B LAPTM4A DYNLL1 CALHM6 MRPL20 SPG21 RBBP4 STX4 RPS27L AMD1 UBXN1 CAMLG TNFAIP3 UBE2K BUB3 CLSPN NUDT1 C19orf25 TMEM14A CLEC2B NPM1 ID3 DPH3 SELENOF NIT2 EVI2B CHMP2A CCT6A CSNK2B C1QBP FMNL1 PLP2 DNAJB11 ALDOA IL7R VAMP8 HLA-DRB1 MOB1A TRABD COMMD1 GABARAPL2 NHP2 MRPS12 SOX4 BET1 ETV3 TESC LAMTOR5 LGALS1 NDUFA5 CFD BSG COMMD2 LAT CCT3 NUDT14 DNAJB6 TUBB4B CYTH1 NDUFA10 RPS6KB2 SKP1 NFKBID SQLE MKKS PDLIM4 RNF126 SMC4 DDOST NDUFV1 NFKBIA PSMC6 RNF13 PSMD3 NDUFC1 LMNB1 HERPUD1 ARF6 CCT8 OAZ2 ASGR2 RRAD CYB5A CCR1 TUBA1B PHB2 UQCRH ANXA2R PDLIM7 EREG HTATIP2 BIRC2 HLA-DQA1 ATP5F1E CAPZB ZNHIT1 SPAG7 FBL UQCRC1 NUDT5 SYNCRIP CD82 RNASET2 HMGB3 TSLIG1 COPS9 PPIF GRSF1 ISG20 DCXR PLEKHO1 DKC1 TMEM126A LMNA CD14 SRSF2 UQCC2 NFKB2 GOLGA7 PCLAF LAMP1 FDFT1 ARF5 RBM17 SPINT2 MAT2A PTP4A3 PSTPIP2 HSPA9 LYST GM2A MRPL3 MRPL12 TFDP1 POLD2 EXOSC9 XAF1 GNG5 CCL13 IL13RA1 CD40 H2BC12 BID STOML2 METTL9 IFITM2 S100A12 TRAF1 SMIM26 C1QC NPW DDIT4 POP5 COA4 RNF24 LEPROT POP7 IAH1 PRPF6 ORMDL2 SULF2 ANKRD28 CHLSN FIS1 FSCN1 PTMA LSM4 HNRNPH3 CNN2 MYL6B SDHB NOPCHAP1 NRBP1 PDE4B OAS2 SLC7A11 IL4I1 MESD MNDA CCNA2 BATF3 NCF4 MAP3K13 ATP5MC3 CXCL10 COX8A IDI1 GPR157 PSMB9 MZT2A TRAPPC6A ANXA6 TEX30 NEMF MYO1G RNPS1 PLAAT3 PARP1 OST4 RAB8B PSMC5 HNRNPH1 TGIF1 IFIH1 PAIP2 IFI35 G3BP1 BAD COX19 SHISA5 VPS35 PECR NEK6 PSMB8 GMPR RGS2 RSAD2 POLR3GL EIF4A2 LYPLA1 MPG ISOC2 CBR3 SERBP1 CCNI PDIA6 TTC19 STAT1 MAD2L1 ARL5A HLA-DQB1 AKIP1 ADIRF TECR LIMCH1 SRI EMC10 LILRB4 SYF2 TMEM147 CAST WBP4 GPR137B CLEC11A REL CSF2RB ATAD2 ERICH1 TRAFD1 CLEC10A GPR160 IDO1 PRSS57 TMEM248 GLS MRPL23 CELF2 NRP2 POLR2A CD207 PSMA3 SERPINB1 NENF NUB1 MAPKAPK3 IRF7 SRSF7 CYSTM1 RGS19 TSPO GADD45G GUK1 NR4A3 TNFSF13B DNAJB9 ABCA5 GADD45B TSC22D1 MGST1 AK2 PPCS COPZ1 CENPM ANAPC5 MSC PDRG1 DDX46 HLA-DMA AKR7A2 PAICS AHSA1 C5orf15 COX5A TMEM183A UBL5 ARHGDIB ITM2C MAP1LC3B CTDNEP1 MRPS18B LAGE3 SMIM29 HSD17B10 PET100 LIMD2 CSTA PSMA1 CHD4 PPP1CC MPHOSPH8 STIP1 RPAIN NDUFA2 ETFB ARPC1B GLIPR1 MEAF6 NAAA YTHDC1 GTPBP4 CTSL GPAA1 TNFAIP2 RGS10 ST3GAL5 TRIM44 LXN SAT1 SRP72 SLX9 RBMX MRPS16 GSN SEMA7A SNRNP27 IDH3B NKG7 GAPDH SON CNOT4 CDK1 LGALS9 TMEM176B EEF1E1 FBXO7 APOE TNFRSF9 CHMP4A MRPL33 NT5C3A MKI67 SIVA1 ITGB2 POLR2F STUB1 EIF4EBP1 CAVIN3 ATP5MC1 RAB18 VAMP2 BBLN PAK1 CD9 ABI3 SNRNP40 MAGOHB PHPT1 MIF CD63 SRSF11 EXOSC8 RRM2 CCDC28B NAA20 SELENOW PNRC1 DUSP4 TFG RNASEH2B SLC25A4 IRF8 HSPA1A ANXA5 TMEM256 USP12 SERPINF1 NQO1 HARS1 SAMSN1 OAS3 ZFP36L1 NR3C1 EDF1 NDUFB11 RAN ACTG1 CNPY2 EBI3 LYZ ATP6V1D PDCD6 ATP5PB TCEAL9 GNL3 TCIRG1 CYCS LST1 IFITM1 CTSC CCL17 MTHFD2 GPATCH4 COMMD4 CEP15 AHCY CCT7 CRYAB USP1 MAFF HNRNPF PABPN1 SMIM12 WIPI2 OTUB1 HSD17B11 HPGDS HNRNPA2B1 IL15 MRPL32 IFIT1 EVL SLAMF7 MALT1 PSMD14 RPL26L1 CYTIP LDHB ZMAT3 SLC75A1 COX14 EIF3K SNRPA1 DDX21 RPA3 NUCLEOLIN SNRNP25 XPO1 TXN SERPINB9 ERGIC1 DDX1 SYNGR2 RANBP2 HLA-DOB HSP90B1 PTBP1 PSMD1 RO60 STK4 CCL1 SNN SSB KPNA2 ACP5 SPI1 QPCT RABL6 TUBB6 CASP1 EID1 HOPX UBXN4 DHRS7 RUFY3 SCAMP2 ELOB LTB RPS5 CSF2RA PTGES3 GTPBP1 ANAPC16 H2AC6 HNRNPC BCL2A1 TUFM DHX58 RAP1A PKIB RASSF4 DUSP1 CCND3 CHPT1 SQSTM1 TOX4 PGP MRPL11 MBNL1 PVR HNRNPA1 CMAS MRPL55 SLC15A3 IFI6 TMED3 UQCR11 HMSD IFI27 PTTG1 PRXL2A SLBP CASP3 RAB5IF TIMM17B SDF2L1 SAT2 FLOT1 AK8 SESN3 USP16 CYRIB FBXO2 CXCL2 NME4 CNIH4 CLDND1 SMC3 TCP1 LCP1 ALKBH7 RAB2A FPR3 HNRNPK N4BP2L1 EML4 CISD1 NDN NDUFC2 PFDN2 TPGS2 GCSAML HES4 RPN2 CFDP1 HBA1 GMNN BAZ1B RAC2 NCCRP1 SHKBP1 SH3KBP1 NDUFA1 ATF5 RGS1 CCL8 LAP3 RDX ACOT13 OTULINL DECR1 OLA1 SIAH2 VAMP5 IL2RA TPI1 PPP1R12A CACYBP DCTPP1 ANXA1 GIPC1 SET BAG1 PPM1K STMP1 BEX3 DPYSL2 BRK1 SYPL1 TOMM40 ILF3 UROD MZT2B EBP ATP5F1A ACTN4 MRPS34 IRF2 TXNL4A LDHA TSPAN13 GDI2 GTF3A SF3A3 CD274 MARCKSL1 CORO1A CD37 MVP PERP NAV1 SRGN RARRES2 SRSF10 RPS26 HERC5 SSR1 SMS MPEG1 SLCO5A1 PSAP SOCS2 IFI27L2 SEC62 MLEC FDPS PAFAH1B3 CXCL3 TRIP10 CTSD EI24 HNRNPU STXBP2 PTGIR SERPINB6 CLTB ATP5F1B HSP90AA1 IRF4 PIM1 EMC4 MRPL18 BIRC3 C12orf57 LY6E H2AZ1 NDUFS7 AP1S1 MX1 FXYD5 SLC25A19 ID2 COMMD6 ATP6V1A CCL19 TUBB2A MORF4L2 DNPH1 POLDIP2 TNIP2 FKBP4 DLD LAPTM5 NMRK1 SSBP1 HSPE1 EAPP HMGB1 BLOC1S1 TPM4 MCM7 SNU13 EAF2 NSFL1C VSIR SPP1 ENO1 NUCB2 DAZAP2 LRRFIP2 SNRPE TBCB VOPP1 RPS21 SLC27A3 SOCS1 LRRC59 CTSH FAM50A IDH2 GADD45A ANP32A KIF2A ZBTB10 ADISSP SFPQ UBE2B SNRPD1 CD83 DPP7 TNFRSF11A EIF4G1 SMC2 IMPDH2 TMEM176A ALOX5AP OSBPL8 DDX18 CARHSP1 JOSD2 CLIC2 MTDH CHURC1 PTMS MCL1 SS18L2 ARHGAP10 NME1 NAIP PGK1 SNRPA ANXA3 P2RY6 EBNA1BP2 DSTN EHD4 CCL7 TIMM13 PLK1 RNF130 TRAPPC1 CYBA HDGF TXN2 RSBN1L TIFAB FEN1 OASL PNKD MRPL57 SUPT16H USP18 IFIT2 PCBD1 CD1B SDCBP TPRA1 APLP2 TFEC NDFIP1 RNF7 NABP1 SRSF3 TBC1D4 MRPS25 RPS2 FGL2 FAM177A1 PHF11 DDA1 NUSAP1 CALR HSP90AB1 ZBTB38 NAA50 MRPS15 BCL7C NUDC GBP1 PNISR PSMB2 CSTB CCR7 RAMP1 SNRPG SNRNP70 CDKN1A MGLL IL22RA2 OAS1 SCARB2 MTHFS LPXN ILK DEK CAPZA2 SAMHD1 EZR BRIX1 TPSAB1 TREML1 YBX1 HMGCS1 BEX4 RAMAC CD53 SLC25A37 MAP3K8 FBXL15 ARID5A WDR83OS RPL37A CDK2AP2 ZFAND2A MVD COX17 IL32 APEX1 SOD1 S100A9 SLC39A3 RPSA COXFA4 CANX MTIF3 RB1 BTG1 RBBP7 JUN SEC61B CFLAR GLTP SNRPD3 ERLEC1 SPTSSA COMMD3 EIF2AK2 PDLIM1 ALDH2 DUSP6 HIGD1A YWHAE HSPA5 ZFAND6 ATRX BTG3 HNRNPA3 COL6A2 HMGA1 SEPHS2 FABP5 CLEC7A CENPX ARPC5L CHCHD2 DYNC1LI1 TRADD PSMA5 CBX1 TOMM7 LY75 SMAP1 STMN1 POGLUT1 MPST MRPL22 TGFBI GSPT1 ADTRP LGALS3 KRT10 TRIAP1 ADK APH1A HSPA1B UBE2L6 TOMM22 SPATS2L AURKB IRF3 YIF1A PHF5A TM2D3 DBI DNAJC9 PRDX3 APOC1 SAR1A ANKRD54 SLIRP HSPD1 VIM MAGOH MRPL4 ATP5F1D HADHA POLR2H ARLN VMA21 IKZF1 IRF2BP2 MX2 CDK4 PNN TUBA1C NONO ILF2 LSM6 IER3 TUBB2B TMEM14C SEPTIN9 IFI44L BCL2L12 ZMAT2 ELOC EEF1B2 MIEN1 CHAF1A EXOSC1 C1QA GMFG RUNX3 SPN DCTN2 CCT5 CLEC5A TYMS KIF22 JAML NME3 TNFAIP6 CCL22 CXCL8 TCEAL4 RAB13 PSMB1 CD80 ATG101 RAB29 HPRT1 IFI44 MANF IMP4 UBE2C HNRNPDL TKT HNRNPAB PPA1 MRPL1 NANS CD1C SSRP1 SAMD9 DRC9 SELPLG SMAP2 IFITM3 G0S2 FLNA CIRSR PDCD10 OPTN ARAP2 MFSD1 CENPW HPGD ECH1 RAB1A NDUFS6 ECHS1 EIF4A3 CMPK2 NCF2 CENPF REEP5 C1orf162 HSPB1 SAP30BP PLD3 AZU1 BOLA3 LSM2 GLRX MMD PTRHD1 MDH2 SERF2 ANP32B PHLDA1 ZC3H13 PPP1R11 NAA10 WIPF1 COMMD9 SRM CD84 NOP56 BRI3 CKS2 GINS2 PAFAH1B1 TSTD1 CDC20 IFRD1 GNA15 SCOC DYNLRB1 AOC1 PSMD2 TCEAL3 IGFBP7 UBE2T PCNA BIRC5 DNMT1 RNF5 BBC3 CKLF PHB1 RPS28 COL6A1 CST7 ANTXR2 SLC25A39 HNRNPD RETN AAMDC CXCL1 SMIM14 NPM3 ERP29 ISG15 EIF2S1 EIF2S3 NDUFS8 SLC38A1 PLEK KLF6 TSG101 AIF1 ATF3 RPL29 RTCB ARHGAP22 WDR18 JTB AUP1 PA2G4 SLC25A5 RNF213 IL1RN ADSL ASH1L HLX NET1 TUBB SEC11C GZMB TRA2B RSF1 FAM162A DTYMK EIF1 APP NASP VPS28 HLA-DMB GLUL LYAR DYNC1I2 JUNB MED10 RABAC1 NDUFS3 AKR1B1 CCL2 MRPL21 IFI16 ZFP36L2 CXCL11 SRSF9 COPS3 ARL4C CIRBP PCMT1 IGSF8 RAB11FIP1 LGALS3BP HAGH RELB SNRPF RAB11A BAX ATP6V1B2 SLC15A4 NDUFAB1 SYNGR1 PDE4DIP CD151 UBE2S GPR183 HMGB2 EIF1AX TMED10 TPRKB ITPA TENT5A UQCRB FAM110A U2AF1 CCNC SMCO4 LEPROTL1 CD86 S100A8 PBDC1 CCNB1 CCT4 SLC35B1 TXNDC12 STK17A PTPN6 CD58 PLAC8 CD1A TYROBP GGCT MTCH2 C1QB NICOL1 MS4A6A IGSF6 GLRX5 H4C3 RNASEH2C WBP2 STK17B MPO EIF4A1 PHLDA2 SERPING1 KYNU PSMD11 FKBP8 TUBA1A LAD1 CLEC4A CNRIP1 PLSCR1 MORF4L1 PRDX5 XRCC6 RAB11B PRMT1 EPSTI1 IL1B MRPS33 S100A4 KPNB1 DNAJC19 HMGN1 SELENOH PPIH FAAP20 APMAP WNK1 RNF181 GTF2H5 RAD21 MRPL37 EMG1 CCL20 GHITM CBX3 WAS CMPK1 DDX39A CWC15 POLR3K TANK THOC7 KDELR2 ITGB7 PSMD13 AP3D1 SPCS3 YPEL5 DUT LSM7 CD59 BCL2L1 CXCL16 TMPO RALBP1 CSDE1 CCNG2 RPL22L1 CCNDBP1 STING1 CD1E FUCA1 MRPL47 RALA IFIT3 SELENOS TAX1BP1 MRPL16 APOBEC3G PPM1G COA1 MYDGF BNIP3L HNRNPM ZWINT DOK2 PHF19 MPP1 AKIRIN1 RAB9A TVP23A TPM1 TNFSF10 RFTN1 H2AZ2 VDAC3 TCHH SMC1A RANBP1 CCT2 PSMG1 SARS1 NDUFS4 RASSF2 PTPRC TOP2A CRIP1 HMGN2 SAMD9L HMOX1 CKS1B ERH MED4 GCA LSM5 FBXW5 SH3PXD2A RRP7A TCF25 MGST3 S100B MCM3 RFXANK TSPAN33 PSMC2 TMEM205 SP110
